Paper: PMC10862160
Gene lists read by software from the paper's tables and supplementary files (Rummagene). Names were converted to human gene symbols, whatever the organism studied; row order is not kept.

Column: SRT-30-e13611.nxml-TABLE_1-Gene
Genes (22): CAMK2G, CYTH1, DENND1B, ETS1, IL23R, IRF5, KCNH7, NFKBIA, PDE4A, POLR2E, RAD50, RMI2, RNF145, RORC, SBNO2, SLC16A10, SLC35D1, SP140, STAT3, TRAF3IP2, UBE2L3, ZMIZ1

Column: SRT-30-e13611-s001.xlsx-Table_S7-Unnamed_9
Genes (82): ACAD10, ACSL6, ADAD1, ATXN2, BLTP1, BRAP, C1orf141, C1orf53, CAMK2G, CDC37, CDC42SE2, CFL1, CRB1, CSF2, CYTH1, DENND1B, DNAI4, EBF1, EFEMP2, EMSY, ETS1, FAP, FOSL1, GCA, GCG, GPX4, HECTD4, HINT1, IFIH1, IL12RB2, IL2, IL21, IL23R, IL3, IL5, IRF1, IRF5, KCNH7, KEAP1, MIER1, NAA25, NFKBIA, P4HA2, PDE4A, PLAU, POFUT4, POLR2E, PTPN11, PTPN2, PUS10, RAD50, RAPGEF6, REL, REV3L, RMI2, RNF145, RORC, RUNX3, S1PR5, SBNO2, SEC24C, SH2B3, SLC16A10, SLC22A5, SLC35D1, SLC60A2, SNAI1, SP140, SP140L, STAT3, STAT5A, STAT5B, TDRKH, TRAF3IP2, TRAFD1, TYK2, UBE2L3, UBLCP1, USP36, YDJC, ZMIZ1, ZSWIM8
